Paper: PMC12209463
Source: Rummagene, which extracts columns of genes from supplementary tables. Genes are given as human symbols even where the study used another organism, and not in the table's order.

Column: 41467_2025_61039_MOESM11_ESM.xls-Supplementary_Table_9-GeneSymbol
Genes (259): ABLIM2 ACER3 ACSL6 ACTA2 ADGRB3 AGO2 AGO3 ALDH1A2 ALPL ANK2 ANKAR ANKRD13B AP5B1 APBB2 ARHGAP36 ARHGAP5 ARK2N ARL5B ATAD3B ATP8A1 BNC1 BRINP3 C12orf57 C16orf86 CARMIL2 CCDC57 CDH3 CDPF1 CDR2L CENATAC CENPN CLIC1 CNTN1 COL13A1 COL21A1 COL25A1 CPE CREBBP CTSO CXADR CYP2U1 CYP4X1 DCLK3 DDAH2 DDIT4 DDX60L DMPK DPP4 DPP8 EDIL3 EFR3A EGFLAM EHD2 EHHADH EIF2AK2 ELK4 ENPEP EPHA6 FAM13A FAM204A FAM229A FAM53A FAM91A1 FBLN5 FBXO28 FHDC1 FHIP2A FLRT2 FMO5 FNIP1 FOXK1 GAD1 GALNT5 GCNT2 GJC1 GLRX3 GNL3L GOLGA8A GOLGA8B GPM6A GRPEL2 GUCY1A1 H1-2 HAND1 HCFC1 HERC6 HMCN1 HMGCS1 HOOK3 HOXD9 HS3ST5 HYCC2 IKZF5 INA INPP4B INSIG1 IPMK ITGA4 JAKMIP1 KCNJ14 KCNK15 KCNK2 KDM6B KHDRBS3 KLF15 KLHL11 KLHL15 KMT2D KPNA6 LDLR LHX8 LIF LIN7C LMNTD2 LMO7 LRP2 LSM11 LSS LXN MAGED1 MANBA MAPK8IP1 MAVS MCTP1 MDM2 MDM4 MFAP2 MFAP3 MIDN MIX23 MLF1 MME MOB1A MRPL22 MSMO1 MTCL2 MVK MYC MYSM1 NDNF NDRG1 NDUFAF3 NEXMIF NFAT5 NIPSNAP1 NKX3-1 NOL9 NPNT NRP2 NSG1 NT5DC2 NUP155 OBI1 PANK3 PCDH10 PCGF5 PDXP PGM5 PIK3IP1 PITX2 PLAT PLEKHB1 PLPPR4 POLR3GL PPP1CB PRRT3 PRSS12 PSD PTPRZ1 PURA RAPGEF6 RBKS RELN RGL4 RICTOR RLF RORA RPP30 RRP12 SALL3 SAYSD1 SCARA5 SEMA3E SETD1B SIDT1 SLC1A5 SLC25A20 SLC36A4 SLCO3A1 SLIT2 SLITRK3 SMIM14 SMOC1 SNTB2 SNX19 SOCS4 SOX11 SOX3 SPIN2B SPOCK3 SPRY1 SQLE SRSF12 ST6GAL1 STC1 STK32B SUMF1 TARS2 TCTA TET3 TFRC TLL1 TMED7 TMEM129 TMEM143 TMEM144 TMEM170A TMEM200A TMEM265 TMEM47 TMEM65 TMTC3 TNFRSF12A TNRC6C TNXB TOM1 TRIB1 TRIB2 TRIM8 TRMT13 TRPC6 TSC22D3 TSPO TUBB3 UBE2E1 UCP2 UNC5C UXT VIM VMA21 WDR19 WDR36 WDR74 WNK4 XIAP XRCC2 YAF2 ZBTB21 ZBTB44 ZFYVE28 ZNF185 ZNF235 ZNF276 ZNF382 ZNF557 ZNF562 ZNF678 ZNF713 ZNF8

Column: 41467_2025_61039_MOESM12_ESM.xls-Supplementary_Table_10-GeneSymbol
Genes (115): ADAMTS16 ADD2 ADM2 AFF3 ALX4 ANO2 AOX1 APOL4 ASNS BEST1 BGN BLTP3A BPIFB4 C11orf96 C4B CAVIN2 CCL2 CD180 CD248 CD274 CD34 CD70 CDKN2B CHAC1 CNTNAP2 COL14A1 COL4A4 CTH DCLK1 DCTPP1 DDIT3 DDIT4 DEUP1 ELN EMILIN1 EPHB1 ERH FBXL13 FGF21 FGF5 FOS FUT1 GABRG1 GALNT5 GPT2 GSG1 GSTO1 HDAC9 HECW2 HSPA1A HSPA1B HSPB7 INHBE ITGB3 IZUMO1 KANK4 KLB KRTAP2-3 LDLRAD4 LOC102723996 LRRC75B MAP2 MFAP4 MLKL MMP13 MTHFD2 MYOF NELL1 NLRP2 NPTXR NPY2R OAS3 OPRD1 PALMD PCDHGB4 PCK2 PCSK2 PHYHD1 PLAU PODNL1 POTEE POTEF PROC PSAT1 RAB38 RGS4 RNF217 S1PR1 SCX SELENBP1 SERPINA3 SERPINE1 SFN SHE SKAP1 SLAMF7 SLC6A9 SLC7A11 SP8 SPANXC SRGN SSPN STC2 SULT1E1 TAGLN TGM2 THSD7A TIMP3 TM4SF1 TRIB3 TSC22D3 VSTM1 VWA1 WNT11 XKR7
